Paper: PMC5701154
Gene lists read by software from the paper's tables and supplementary files (Rummagene). Names were converted to human gene symbols, whatever the organism studied; row order is not kept.

Column: 41598_2017_16050_MOESM5_ESM.xlsx-cytoscape_import-Gene
Caption: Dataset 4
Genes (220): ACER1, ACVR1, ACVR1B, ADAM17, ADIPOQ, AIFM1, AKT1, AKT2, APC, AREG, ATF4, ATR, AXIN2, BCL2, BCL2L1, BDKRB2, BDNF, BMP2, BMP4, BMP7, BMPR1A, BRCA1, BTC, CBL, CD40LG, CDC42, CDH1, CDKN1A, CDKN1B, CDKN2A, CEBPB, CERS4, CHUK, COL11A1, COL1A1, COL5A2, COP1, CREB1, CTNNB1, CTSD, DEGS1, DKK1, DKK2, DKK4, DLL1, DRD2, DVL2, EDNRA, EDNRB, EGF, EGFR, ERBB2, ESR2, ETS1, ETS2, FARP2, FAS, FGF10, FGF13, FGF18, FGF20, FGF5, FGF7, FGFR1, FGFR2, FST, FZD1, FZD4, FZD6, FZD7, GAB1, GLI2, GLI3, GNA11, GNAQ, GTF2IRD1, HDAC1, HGF, HRAS, ICAM1, IFNG, IGF1, IGF1R, IGFBP3, IKBKG, IL15, IL1A, IL2, IL2RB, IL6, IL7, ILK, INHBA, INS, INSR, IRS2, ITGA3, ITGA5, ITGB1, ITGB2, ITGB4, ITGB6, ITPR3, JAG1, JAK1, KIT, KITLG, KLF4, KRAS, KSR1, LAMA4, LAMA5, LEF1, LEP, LIF, LPAR6, LRP6, LTBP1, MAGED1, MAP2K1, MAP2K2, MAP3K5, MAPK8, MAPK9, MED1, MMP14, MMP9, MYC, NCOA3, NF1, NFKB1, NFKB2, NGF, NGFR, NOG, NOTCH1, NOTCH2, NOTCH3, NRG3, NTF3, NTF4, NTRK1, NTRK3, ORAI1, PAX6, PDE3B, PDGFA, PDPK1, PFKL, PLA2G10, PLA2G2A, PLCD1, PLCG1, POMC, PORCN, PPARA, PPARD, PPARG, PPP5C, PRICKLE1, PRKAR2B, PRKCZ, PRLR, PSEN1, PSEN2, PTCH1, PTCH2, PTEN, PTK2, PTPN6, RAC1, RAF1, RAG1, RAG2, RBL1, RBL2, RBPJ, RELA, RELB, RXRA, RXRB, SCD, SERPINE1, SFN, SGK3, SHH, SLC27A4, SMAD4, SMAD7, SMO, SNAI2, SOS1, SOX2, SOX9, SPTLC2, SRC, STAT3, STAT5B, SUFU, TBK1, TCF3, TCL1A, TGFA, TGFB1, TGFB2, THBS1, TLR4, TNF, TNFSF11, TP53, TRAF6, VANGL1, VANGL2, VEGFA, VHL, WASL, WNT1, WNT10A, WNT3, WNT3A

Column: 41598_2017_16050_MOESM3_ESM.xlsx-annotations-Genes
Caption: Dataset 2
Genes (682): AARS1, ABCA5, ABCC9, ACD, ACER1, ACP2, ACVR1, ACVR1B, ADAM17, ADAMTS2, ADAMTS20, ADAMTS9, ADIPOQ, AGA, AGO1, AGO2, AGPAT2, AHR, AIFM1, AIRE, AKR1C2, AKT1, AKT2, ALOX12B, ALX4, ANTXR1, AP3B1, AP3D1, APC, APCDD1, APOC1, APOE, AQP2, AR, ARCN1, AREG, ARF4, ARG1, ARHGAP1, ARHGAP35, ARPC2, ARPC4, ASIP, ASL, ASS1, ATE1, ATF3, ATF4, ATP7A, ATP7B, ATR, ATRN, AXIN2, B4GALT1, BARX2, BCAT2, BCL2, BCL2L1, BCS1L, BDKRB2, BDNF, BEX1, BHLHE41, BLOC1S3, BLOC1S4, BLOC1S5, BLOC1S6, BMAL1, BMP2, BMP4, BMP7, BMPR1A, BRCA1, BTC, BTD, CARMIL2, CASR, CBL, CBS, CD34, CD40LG, CD44, CDC20, CDC42, CDC50B, CDH1, CDH3, CDK7, CDKN1A, CDKN1B, CDKN2A, CDSN, CDX1, CEBPA, CEBPB, CELSR1, CERS4, CHIC2, CHRM4, CHUK, CIDEA, CISD2, CKAP2L, CLDN1, CLDN6, CLOCK, CNR2, COL11A1, COL17A1, COL1A1, COL5A2, COL7A1, COP1, CORIN, COTL1, CREB1, CST6, CTC1, CTNNB1, CTSD, CTSE, CTSL, CUX1, CXCL17, CYB561, CYP11A1, CYP19A1, CYP26B1, CYP27B1, DCAF17, DCP2, DCT, DEFB103B, DEGS1, DGAT1, DIAPH1, DICER1, DKK1, DKK2, DKK4, DLL1, DLX3, DNASE1L2, DNMT1, DOCK7, DPH1, DRD2, DROSHA, DSC1, DSC2, DSC3, DSG1, DSG3, DSG4, DSP, DST, DTNBP1, DVL2, E2F1, E2F2, E4F1, EBP, EDA, EDAR, EDARADD, EDIL3, EDN3, EDNRA, EDNRB, EED, EFEMP1, EFEMP2, EFNB1, EGF, EGFR, EIF3C, ELOVL3, EN1, ENDOG, EPG5, ERBB2, ERCC2, ERP44, ESR2, ESRP1, ESRP2, ETS1, ETS2, EZH1, EZH2, FA2H, FANCL, FARP2, FAS, FBLN5, FBN1, FCRLA, FGF10, FGF13, FGF18, FGF20, FGF5, FGF7, FGFR1, FGFR2, FHIT, FIG4, FLG, FMN1, FNTB, FOXE1, FOXI3, FOXL2, FOXN1, FOXP3, FOXQ1, FREM2, FST, FTH1, FTL, FUZ, FZD1, FZD4, FZD6, FZD7, GAB1, GATA3, GFRA1, GFRA2, GGT1, GGT5, GJA1, GJB4, GJB6, GLI2, GLI3, GNA11, GNAQ, GNS, GOLM1, GORAB, GPC3, GPR161, GRHL1, GSDMA, GSTA4, GTF2IRD1, HDAC1, HELLS, HERC2, HERC3, HES7, HEXB, HGF, HOXB8, HOXC13, HPS1, HPS3, HPS4, HPS5, HPS6, HPSE, HR, HRAS, HTR2C, HTRA1, ICAM1, IDE, IDS, IDUA, IFNG, IFT27, IGF1, IGF1R, IGFBP3, IGFBP5, IKBKG, IL15, IL1A, IL2, IL2RB, IL31, IL31RA, IL6, IL7, ILK, INHBA, INS, INSR, IRF2, IRF4, IRF6, IRS2, ITGA3, ITGA5, ITGB1, ITGB2, ITGB4, ITGB6, ITPA, ITPR3, JAG1, JAK1, JUP, KANK2, KANSL1, KCNE2, KDM1A, KDM7A, KIAA1549L, KIT, KITLG, KL, KLF4, KLF5, KLK3, KMT2A, KRAS, KRT14, KRT16, KRT17, KRT19, KRT2, KRT25, KRT27, KRT4, KRT6A, KRT71, KRT74, KRT75, KRT76, KRT8, KRT81, KRT85, KRT86, KSR1, L1CAM, LAMA4, LAMA5, LBR, LDB1, LDLR, LEF1, LEP, LGI1, LGR4, LGR5, LHX2, LIF, LIPH, LMNA, LMNB2, LMX1A, LPAR6, LPIN1, LRIG1, LRP4, LRP6, LRRK2, LTBP1, LYST, MACROH2A2, MAD2L1, MAF, MAFB, MAGED1, MAGOH, MAN2A1, MAP1B, MAP2K1, MAP2K2, MAP3K5, MAPK8, MAPK9, MBTPS1, MBTPS2, MC1R, MCAT, MCM2, MCOLN3, MED1, MEMO1, METTL16, MFSD8, MGRN1, MIB1, MITF, MKLN1, MLANA, MLPH, MMP12, MMP14, MMP9, MPV17, MPZL3, MREG, MSX1, MSX2, MTA2, MTHFR, MYC, MYO10, MYO5A, MYO6, MYSM1, NCOA3, NCOA6, NDUFA12, NDUFS4, NECTIN4, NF1, NFIB, NFIC, NFKB1, NFKB2, NFKBIZ, NGF, NGFR, NKX2-3, NOG, NOM1, NOTCH1, NOTCH2, NOTCH3, NPM1, NR0B1, NR3C1, NR4A3, NRG3, NSDHL, NSUN2, NTF3, NTF4, NTRK1, NTRK3, NXF1, OAT, OBP2B, OCA2, OFD1, OPHN1, ORAI1, OSTM1, OTC, OVOL1, PADI3, PAH, PAX1, PAX3, PAX6, PCBD1, PDE3B, PDGFA, PDPK1, PDX1, PEPD, PER2, PEX3, PFAS, PFKL, PGGT1B, PHF6, PICALM, PIEZO2, PKP1, PKP3, PLA2G10, PLA2G2A, PLCD1, PLCG1, PLXNB2, PMEL, PNN, POC1A, POFUT1, POLG, POLR2A, POMC, PORCN, PPARA, PPARD, PPARG, PPP1R13L, PPP5C, PRDM1, PRICKLE1, PRKAR2B, PRKCZ, PRKDC, PRKN, PRLR, PRODH, PRSS8, PSEN1, PSEN2, PTCH1, PTCH2, PTEN, PTHLH, PTK2, PTPN6, PTPRD, PTS, PXDN, PYGO2, RAB27A, RAB27B, RAB38, RABGGTA, RAC1, RACK1, RAD18, RAF1, RAG1, RAG2, RAPH1, RASSF9, RBL1, RBL2, RBM28, RBPJ, RCC2, RECQL4, RELA, RELB, RGN, RHBDF2, RIN2, RIPK4, RIT1, RLBP1, RLN3, RPL21, RPL24, RPL38, RPS7, RSPO2, RUNX2, RUNX3, RUVBL2, RXRA, RXRB, RYR1, SAT1, SAXO4, SCARF1, SCD, SCG5, SDC2, SEMA4C, SENP7, SERPINB13, SERPINE1, SFN, SGK3, SGSH, SHARPIN, SHH, SIK2, SLC24A4, SLC24A5, SLC27A4, SLC29A3, SLC30A4, SLC45A2, SLC4A3, SLC7A11, SLITRK5, SMAD4, SMAD7, SMARCA2, SMARCA5, SMC3, SMCHD1, SMO, SMOC1, SNAI2, SNAP29, SNRPE, SNX5, SOAT1, SOS1, SOSTDC1, SOX10, SOX18, SOX2, SOX21, SOX9, SPAG9, SPARC, SPINK5, SPINT1, SPTBN1, SPTLC2, SQSTM1, SRC, SRSF4, SRY, ST14, STAR, STAT3, STAT5B, STX17, SUFU, SUPT7L, SUPV3L1, SZT2, TAF4, TAL1, TBK1, TBX10, TBX15, TBX19, TCF3, TCHH, TCL1A, TDO2, TERF1, TERT, TFAM, TFAP2A, TFE3, TFEB, TFEC, TGFA, TGFB1, TGFB2, TGM1, TGM3, THBS1, TIMM23, TLR4, TM9SF4, TMEM79, TMPRSS6, TMT1B, TNF, TNFRSF19, TNFRSF4, TNFSF11, TP53, TP63, TPCN2, TPP1, TRAF6, TRAPPC6A, TREX1, TRH, TRPC4AP, TRPM1, TRPS1, TRPV1, TRPV3, TTC7A, TWIST2, TYR, TYRP1, UQCRFS1, USF2, VAC14, VANGL1, VANGL2, VDR, VEGFA, VHL, VPS33A, WASL, WLS, WNT1, WNT10A, WNT3, WNT3A, WRN, XPA, ZBTB17, ZDHHC13, ZDHHC21, ZEB1, ZFP36, ZIC2, ZMPSTE24, ZSWIM5

Column: 41598_2017_16050_MOESM6_ESM.xlsx-Sheet1-HGNC_official_gene_symbol
Caption: Dataset 5
Genes (681): AARS1, ABCA5, ABCC9, ACD, ACER1, ACP2, ACVR1, ACVR1B, ADAM17, ADAMTS2, ADAMTS20, ADAMTS9, ADIPOQ, AGA, AGO1, AGO2, AGPAT2, AHR, AIFM1, AIRE, AKR1C2, AKT1, AKT2, ALOX12B, ALX4, ANTXR1, AP3B1, AP3D1, APC, APCDD1, APOC1, APOE, AQP2, AR, ARCN1, AREG, ARF4, ARG1, ARHGAP1, ARHGAP35, ARPC2, ARPC4, ASIP, ASL, ASS1, ATE1, ATF3, ATF4, ATP7A, ATP7B, ATR, ATRN, AXIN2, B4GALT1, BARX2, BCAT2, BCL2, BCL2L1, BCS1L, BDKRB2, BDNF, BEX1, BHLHE41, BLOC1S3, BLOC1S4, BLOC1S5, BLOC1S6, BMAL1, BMP2, BMP4, BMP7, BMPR1A, BRCA1, BTC, BTD, C3orf38, CARMIL2, CASR, CBL, CBS, CD34, CD40LG, CD44, CDC20, CDC42, CDC50B, CDH1, CDH3, CDK7, CDKN1A, CDKN1B, CDKN2A, CDSN, CDX1, CEBPA, CEBPB, CELSR1, CERS4, CHIC2, CHRM4, CHUK, CIDEA, CISD2, CKAP2L, CLDN1, CLDN6, CLOCK, CNR2, COL11A1, COL17A1, COL1A1, COL5A2, COL7A1, COP1, CORIN, COTL1, CREB1, CST6, CTC1, CTNNB1, CTSD, CTSE, CTSL, CUX1, CXCL17, CYB561, CYBC1, CYP11A1, CYP19A1, CYP26B1, CYP27B1, DCAF17, DCP2, DCT, DEFB103B, DEGS1, DGAT1, DIAPH1, DICER1, DKK1, DKK2, DKK4, DLL1, DLX3, DNASE1L2, DNMT1, DOCK7, DPH1, DRD2, DROSHA, DSC1, DSC2, DSC3, DSG1, DSG3, DSG4, DSP, DST, DTNBP1, DVL2, E2F1, E2F2, E4F1, EBP, EDA, EDAR, EDARADD, EDIL3, EDN3, EDNRA, EDNRB, EED, EFEMP1, EFEMP2, EFNB1, EGF, EGFR, EIF3C, ELOVL3, EN1, ENDOG, EPG5, ERBB2, ERCC2, ERP44, ESR2, ESRP1, ESRP2, ETS1, ETS2, EZH1, EZH2, FA2H, FANCL, FARP2, FAS, FBLN5, FBN1, FCRLA, FGF10, FGF13, FGF18, FGF20, FGF5, FGF7, FGFR1, FGFR2, FHIT, FIG4, FMN1, FNTB, FOXE1, FOXI3, FOXL2, FOXN1, FOXP3, FOXQ1, FREM2, FST, FTH1, FTL, FUZ, FZD1, FZD4, FZD6, FZD7, GAB1, GATA3, GFRA1, GFRA2, GGT1, GGT5, GJA1, GJB4, GJB6, GLI2, GLI3, GNA11, GNAQ, GNS, GOLM1, GORAB, GPC3, GPR161, GRHL1, GSDMA, GTF2IRD1, HDAC1, HELLS, HERC2, HERC3, HES7, HEXB, HGF, HOXB8, HOXC13, HPS1, HPS3, HPS4, HPS5, HPS6, HPSE, HR, HRAS, HTR2C, HTRA1, ICAM1, IDE, IDS, IDUA, IFNG, IFT27, IGF1, IGF1R, IGFBP3, IGFBP5, IKBKG, IL15, IL1A, IL2, IL2RB, IL31, IL31RA, IL6, IL7, ILK, INHBA, INS, INSR, IRF2, IRF4, IRF6, IRS2, ITGA3, ITGA5, ITGB1, ITGB2, ITGB4, ITGB6, ITPA, ITPR3, JAG1, JAK1, JUP, KANK2, KANSL1, KCNE2, KDM1A, KDM7A, KIAA1549L, KIT, KITLG, KL, KLF4, KLF5, KLK3, KMT2A, KRAS, KRT14, KRT16, KRT17, KRT19, KRT2, KRT25, KRT27, KRT4, KRT6A, KRT71, KRT74, KRT75, KRT76, KRT8, KRT81, KRT85, KRT86, KSR1, L1CAM, LAMA4, LAMA5, LBR, LDB1, LDLR, LEF1, LEP, LGI1, LGR4, LGR5, LHX2, LIF, LIPH, LMNA, LMNB2, LMX1A, LPAR6, LPIN1, LRIG1, LRP4, LRP6, LRRK2, LTBP1, LYST, MACROH2A2, MAD2L1, MAF, MAFB, MAGED1, MAGOH, MAN2A1, MAP1B, MAP2K1, MAP2K2, MAP3K5, MAPK8, MAPK9, MBTPS1, MBTPS2, MC1R, MCAT, MCM2, MCOLN3, MED1, MEMO1, METTL16, MFSD8, MGRN1, MIB1, MITF, MKLN1, MLANA, MLPH, MMP12, MMP14, MMP9, MPV17, MPZL3, MREG, MSX1, MSX2, MTA2, MTHFR, MYC, MYO10, MYO5A, MYO6, MYSM1, NCOA3, NCOA6, NDUFA12, NDUFS4, NECTIN4, NF1, NFIB, NFIC, NFKB1, NFKB2, NFKBIZ, NGF, NGFR, NKX2-3, NOG, NOM1, NOTCH1, NOTCH2, NOTCH3, NPM1, NR0B1, NR3C1, NR4A3, NRG3, NSDHL, NSUN2, NTF3, NTF4, NTRK1, NTRK3, NXF1, OAT, OBP2B, OCA2, OFD1, OPHN1, ORAI1, OSTM1, OTC, OVOL1, PADI3, PAH, PAX1, PAX3, PAX6, PCBD1, PDE3B, PDGFA, PDPK1, PDX1, PEPD, PER2, PEX3, PFAS, PFKL, PGGT1B, PHF6, PICALM, PIEZO2, PKP1, PKP3, PLA2G10, PLA2G2A, PLCD1, PLCG1, PLXNB2, PMEL, PNN, POC1A, POFUT1, POLG, POLR2A, POMC, PORCN, PPARA, PPARD, PPARG, PPP1R13L, PPP5C, PRDM1, PRICKLE1, PRKAR2B, PRKCZ, PRKDC, PRKN, PRLR, PRODH, PRSS8, PSEN1, PSEN2, PTCH1, PTCH2, PTEN, PTHLH, PTK2, PTPN6, PTPRD, PTS, PXDN, PYGO2, RAB27A, RAB27B, RAB38, RABGGTA, RAC1, RACK1, RAD18, RAF1, RAG1, RAG2, RAPH1, RASSF9, RBL1, RBL2, RBM28, RBPJ, RCC2, RECQL4, RELA, RELB, RGN, RHBDF2, RIN2, RIPK4, RIT1, RLBP1, RLN3, RPL21, RPL24, RPL38, RPS7, RSPO2, RUNX2, RUNX3, RUVBL2, RXRA, RXRB, RYR1, SAT1, SAXO4, SCARF1, SCD, SCG5, SDC2, SEMA4C, SENP7, SERPINB13, SERPINE1, SFN, SGSH, SHARPIN, SHH, SIK2, SLC24A4, SLC24A5, SLC27A4, SLC29A3, SLC30A4, SLC45A2, SLC4A3, SLC7A11, SLITRK5, SMAD4, SMAD7, SMARCA2, SMARCA5, SMC3, SMCHD1, SMO, SMOC1, SNAI2, SNAP29, SNRPE, SNX5, SOAT1, SOS1, SOSTDC1, SOX10, SOX18, SOX2, SOX21, SOX9, SPAG9, SPARC, SPINK5, SPINT1, SPTBN1, SPTLC2, SQSTM1, SRC, SRSF4, SRY, ST14, STAR, STAT3, STAT5B, STX17, SUFU, SUPT7L, SUPV3L1, SZT2, TAF4, TAL1, TBK1, TBX10, TBX15, TBX19, TCF3, TCHH, TCL1A, TDO2, TERF1, TERT, TFAM, TFAP2A, TFE3, TFEB, TFEC, TGFA, TGFB1, TGFB2, TGM1, TGM3, THBS1, TIMM23, TLR4, TM9SF4, TMEM79, TMPRSS6, TMT1B, TNF, TNFRSF19, TNFRSF4, TNFSF11, TP53, TP63, TPCN2, TPP1, TRAF6, TRAPPC6A, TREX1, TRH, TRPC4AP, TRPM1, TRPS1, TRPV1, TRPV3, TTC7A, TWIST2, TYR, TYRP1, UQCRFS1, USF2, VAC14, VANGL1, VANGL2, VDR, VEGFA, VHL, VPS33A, WASL, WLS, WNT1, WNT10A, WNT3, WNT3A, WRN, XPA, ZBTB17, ZDHHC13, ZDHHC21, ZEB1, ZFP36, ZIC2, ZMPSTE24, ZSWIM5

Column: 41598_2017_16050_MOESM2_ESM.xlsx-ST1-Gene_Symbol
Caption: Dataset 1
Genes (683): AARS1, ABCA5, ABCC9, ACD, ACER1, ACP2, ACVR1, ACVR1B, ADAM17, ADAMTS2, ADAMTS20, ADAMTS9, ADIPOQ, AGA, AGO1, AGO2, AGPAT2, AHR, AIFM1, AIRE, AKR1C2, AKT1, AKT2, ALOX12B, ALX4, ANTXR1, AP3B1, AP3D1, APC, APCDD1, APOC1, APOE, AQP2, AR, ARCN1, AREG, ARF4, ARG1, ARHGAP1, ARHGAP35, ARPC2, ARPC4, ASIP, ASL, ASS1, ATE1, ATF3, ATF4, ATP7A, ATP7B, ATR, ATRN, AXIN2, B4GALT1, BARX2, BCAT2, BCL2, BCL2L1, BCS1L, BDKRB2, BDNF, BEX1, BHLHE41, BLOC1S3, BLOC1S4, BLOC1S5, BLOC1S6, BMAL1, BMP2, BMP4, BMP7, BMPR1A, BRCA1, BTC, BTD, C3orf38, CARMIL2, CASR, CBL, CBS, CD34, CD40LG, CD44, CDC20, CDC42, CDC50B, CDH1, CDH3, CDK7, CDKN1A, CDKN1B, CDKN2A, CDSN, CDX1, CEBPA, CEBPB, CELSR1, CERS4, CHIC2, CHRM4, CHUK, CIDEA, CISD2, CKAP2L, CLDN1, CLDN6, CLOCK, CNR2, COL11A1, COL17A1, COL1A1, COL5A2, COL7A1, COP1, CORIN, COTL1, CREB1, CST6, CTC1, CTNNB1, CTSD, CTSE, CTSL, CUX1, CXCL17, CYB561, CYBC1, CYP11A1, CYP19A1, CYP26B1, CYP27B1, DCAF17, DCP2, DCT, DEFB103B, DEGS1, DGAT1, DIAPH1, DICER1, DKK1, DKK2, DKK4, DLL1, DLX3, DNASE1L2, DNMT1, DOCK7, DPH1, DRD2, DROSHA, DSC1, DSC2, DSC3, DSG1, DSG3, DSG4, DSP, DST, DTNBP1, DVL2, E2F1, E2F2, E4F1, EBP, EDA, EDAR, EDARADD, EDIL3, EDN3, EDNRA, EDNRB, EED, EFEMP1, EFEMP2, EFNB1, EGF, EGFR, EIF3C, ELOVL3, EN1, ENDOG, EPG5, ERBB2, ERCC2, ERP44, ESR2, ESRP1, ESRP2, ETS1, ETS2, EZH1, EZH2, FA2H, FANCL, FARP2, FAS, FBLN5, FBN1, FCRLA, FGF10, FGF13, FGF18, FGF20, FGF5, FGF7, FGFR1, FGFR2, FHIT, FIG4, FMN1, FNTB, FOXE1, FOXI3, FOXL2, FOXN1, FOXP3, FOXQ1, FREM2, FST, FTH1, FTL, FUZ, FZD1, FZD4, FZD6, FZD7, GAB1, GATA3, GFRA1, GFRA2, GGT1, GGT5, GJA1, GJB4, GJB6, GLI2, GLI3, GNA11, GNAQ, GNS, GOLM1, GORAB, GPC3, GPR161, GRHL1, GSDMA, GSTA4, GTF2IRD1, HDAC1, HELLS, HERC2, HERC3, HES7, HEXB, HGF, HOXB8, HOXC13, HPS1, HPS3, HPS4, HPS5, HPS6, HPSE, HR, HRAS, HTR2C, HTRA1, ICAM1, IDE, IDS, IDUA, IFNG, IFT27, IGF1, IGF1R, IGFBP3, IGFBP5, IKBKG, IL15, IL1A, IL2, IL2RB, IL31, IL31RA, IL6, IL7, ILK, INHBA, INS, INSR, IRF2, IRF4, IRF6, IRS2, ITGA3, ITGA5, ITGB1, ITGB2, ITGB4, ITGB6, ITPA, ITPR3, JAG1, JAK1, JUP, KANK2, KANSL1, KCNE2, KDM1A, KDM7A, KIAA1549L, KIT, KITLG, KL, KLF4, KLF5, KLK3, KMT2A, KRAS, KRT14, KRT16, KRT17, KRT19, KRT2, KRT25, KRT27, KRT4, KRT6A, KRT71, KRT74, KRT75, KRT76, KRT8, KRT81, KRT85, KRT86, KSR1, L1CAM, LAMA4, LAMA5, LBR, LDB1, LDLR, LEF1, LEP, LGI1, LGR4, LGR5, LHX2, LIF, LIPH, LMNA, LMNB2, LMX1A, LPAR6, LPIN1, LRIG1, LRP4, LRP6, LRRK2, LTBP1, LYST, MACROH2A2, MAD2L1, MAF, MAFB, MAGED1, MAGOH, MAN2A1, MAP1B, MAP2K1, MAP2K2, MAP3K5, MAPK8, MAPK9, MBTPS1, MBTPS2, MC1R, MCAT, MCM2, MCOLN3, MED1, MEMO1, METTL16, MFSD8, MGRN1, MIB1, MITF, MKLN1, MLANA, MLPH, MMP12, MMP14, MMP9, MPV17, MPZL3, MREG, MSX1, MSX2, MTA2, MTHFR, MYC, MYO10, MYO5A, MYO6, MYSM1, NCOA3, NCOA6, NDUFA12, NDUFS4, NECTIN4, NF1, NFIB, NFIC, NFKB1, NFKB2, NFKBIZ, NGF, NGFR, NKX2-3, NOG, NOM1, NOTCH1, NOTCH2, NOTCH3, NPM1, NR0B1, NR3C1, NR4A3, NRG3, NSDHL, NSUN2, NTF3, NTF4, NTRK1, NTRK3, NXF1, OAT, OBP2B, OCA2, OFD1, OPHN1, ORAI1, OSTM1, OTC, OVOL1, PADI3, PAH, PAX1, PAX3, PAX6, PCBD1, PDE3B, PDGFA, PDPK1, PDX1, PEPD, PER2, PEX3, PFAS, PFKL, PGGT1B, PHF6, PICALM, PIEZO2, PKP1, PKP3, PLA2G10, PLA2G2A, PLCD1, PLCG1, PLXNB2, PMEL, PNN, POC1A, POFUT1, POLG, POLR2A, POMC, PORCN, PPARA, PPARD, PPARG, PPP1R13L, PPP5C, PRDM1, PRICKLE1, PRKAR2B, PRKCZ, PRKDC, PRKN, PRLR, PRODH, PRSS8, PSEN1, PSEN2, PTCH1, PTCH2, PTEN, PTHLH, PTK2, PTPN6, PTPRD, PTS, PXDN, PYGO2, RAB27A, RAB27B, RAB38, RABGGTA, RAC1, RACK1, RAD18, RAF1, RAG1, RAG2, RAPH1, RASSF9, RBL1, RBL2, RBM28, RBPJ, RCC2, RECQL4, RELA, RELB, RGN, RHBDF2, RIN2, RIPK4, RIT1, RLBP1, RLN3, RPL21, RPL24, RPL38, RPS7, RSPO2, RUNX2, RUNX3, RUVBL2, RXRA, RXRB, RYR1, SAT1, SAXO4, SCARF1, SCD, SCG5, SDC2, SEMA4C, SENP7, SERPINB13, SERPINE1, SFN, SGK3, SGSH, SHARPIN, SHH, SIK2, SLC24A4, SLC24A5, SLC27A4, SLC29A3, SLC30A4, SLC45A2, SLC4A3, SLC7A11, SLITRK5, SMAD4, SMAD7, SMARCA2, SMARCA5, SMC3, SMCHD1, SMO, SMOC1, SNAI2, SNAP29, SNRPE, SNX5, SOAT1, SOS1, SOSTDC1, SOX10, SOX18, SOX2, SOX21, SOX9, SPAG9, SPARC, SPINK5, SPINT1, SPTBN1, SPTLC2, SQSTM1, SRC, SRSF4, SRY, ST14, STAR, STAT3, STAT5B, STX17, SUFU, SUPT7L, SUPV3L1, SZT2, TAF4, TAL1, TBK1, TBX10, TBX15, TBX19, TCF3, TCHH, TCL1A, TDO2, TERF1, TERT, TFAM, TFAP2A, TFE3, TFEB, TFEC, TGFA, TGFB1, TGFB2, TGM1, TGM3, THBS1, TIMM23, TLR4, TM9SF4, TMEM79, TMPRSS6, TMT1B, TNF, TNFRSF19, TNFRSF4, TNFSF11, TP53, TP63, TPCN2, TPP1, TRAF6, TRAPPC6A, TREX1, TRH, TRPC4AP, TRPM1, TRPS1, TRPV1, TRPV3, TTC7A, TWIST2, TYR, TYRP1, UQCRFS1, USF2, VAC14, VANGL1, VANGL2, VDR, VEGFA, VHL, VPS33A, WASL, WLS, WNT1, WNT10A, WNT3, WNT3A, WRN, XPA, ZBTB17, ZDHHC13, ZDHHC21, ZEB1, ZFP36, ZIC2, ZMPSTE24, ZSWIM5
